Paper: PMC8751622
Source: Rummagene, which extracts columns of genes from supplementary tables. Genes are given as human symbols even where the study used another organism, and not in the table's order.

Column: v1.xml-Table_1-Gene_Name
Genes (18): BAG3, CSTB, DES, FLNC, HCCS, HINT1, LMNA, MYBPC3, MYH6, PCCA, PGK1, PLOD1, PLOD3, SDHA, SLC39A13, SOD1, SPTAN1, SUN2
